Source: Rummagene, which extracts columns of genes from supplementary tables. Genes are given as human symbols even where the study used another organism, and not in the table's order.

Genes (539): PTPRC, GINS2, CD82, GIMAP2, SAXO6, TNFAIP3, CD53, DAPK1, CDK1, VAMP8, CDC20, NRROS, KLF6, CDCA7, CPM, ZNF93, ITM2A, CCBE1, SNCA, BUB1, DCBLD2, IKZF1, FLRT3, CCL20, AFF3, SCAF4, CENPF, IL6, KRTAP1-5, MOXD1, AK5, SMOC2, CMKLR1, CCNA2, CCL5, ANLN, SHISA2, LAMA4, RPS23, TCF7L2, PRSS23, MMP3, COL15A1, KLF9, OSBPL10, ITGB3, MT2A, KCNK2, MLPH, DEPDC1, IGF1, SLC2A12, ERO1A, SGCG, TRIP13, NFE2L3, KCNMA1, MT1E, GINS1, ELOVL2, CH25H, KIF2C, ZFAND6, DNMT3B, ZNF367, NCAPG, FBLN5, PLPP3, MAP3K8, TTLL5, KIT, KRT19, SYTL4, MYOZ2, EXOSC6, ANGPTL1, GSPT1, CKS2, SMOC1, ARF1, MND1, PF4, THBS1, CRIP1, NSFL1C, CXCL3, NRIP3, ADAMTS6, TPX2, ITPRIP, LRIG1, TLCD2, ELN, SRSF3, SPC25, EPHA3, ELOVL6, MIDN, SPAG5, WDR86, TPBG, BIRC5, DPYSL3, TOP2A, QSOX1, KIF4A, MYB, SPOCD1, ALDOC, CALD1, KRT33A, TXNL1, ARHGDIB, CELF2, CTNNB1, TRIM14, PHF19, MME, NT5E, MMP16, NTRK2, RAB27B, FRZB, FZD8, COXFA4L3, FGF5, MELK, NUSAP1, ORC6, SPSB2, PDE1C, NR4A3, FAT3, CDKN3, UFM1, HES1, IFITM10, ENC1, CDT1, CADM1, ENO2, CST7, HAS3, CHI3L2, COL13A1, PLCB4, HMMR, EPG5, BIRC3, BUB1B, COL21A1, E2F7, KRTAP1-3, RGMB, STEAP1, PSAT1, CMPK2, HACD2, MT1X, TYMS, CENPN, EPB41L3, MNDA, LAPTM5, CSF2RB, GFPT2, THBS3, SAMSN1, EIF3B, GAS7, CNTNAP2, TBL1XR1, TNC, ELANE, PHLDA1, RMI2, PRC1, SYBU, MPPED2, LIF, ARHGAP15, NEK2, DLGAP5, ADAM19, RHAG, ZMYM5, DNAI3, CFAP96, ESM1, MBP, TP63, THAP6, HELLS, CD48, PALM, SLC2A5, BHLHE40, THAP2, PRELP, CTSG, BRIP1, LRRFIP1, SULF1, THSD4, PDE4D, SIPA1L2, SLC39A8, SLC38A5, TRIM23, CXCL6, BST2, CENPU, ARHGAP31, CDCA8, FNIP2, ROR2, PADI2, DTL, PLAUR, IL1B, CDCA2, ZNF287, RRAD, SPRY2, LSAMP, TK1, TMF1, RAC2, MMAA, RASD1, EMP1, LRPAP1, VEGFA, FUT1, KIF18A, CEP55, MAFF, EYA1, CKAP2L, DNER, GHR, CD84, ECRG4, PLAC9, NAMPT, CTSB, SPAG4, BCLAF1, JMJD1C, CDC45, FUS, NQO1, BTG1, CORO1A, HSD11B1, NFKBIA, IFIT1, AFF2, UGCG, MFAP5, TGIF1, MYO10, NKAIN2, POU2F2, STC1, NAV2, CXCL8, DNAJC12, TIPARP, SLC2A3, PFKFB4, RACGAP1, CCNL1, HBB, ANK3, SLC14A1, MAMDC2, KRT14, MCTP2, MEOX2, FGF7, CA12, SIGLEC15, IL7R, HMGCS1, AURKA, ATP1B1, TCEA3, CLDN11, RIMS3, NDP, RPL22L1, KIF14, LCP1, TMEM119, RGS2, LIPG, CENPW, EVI2A, C1QTNF3, EPHX1, PTGER2, TAF9B, STMN2, ABCA13, CD24, NANOS1, SCD, SLC38A4, NR4A2, SFRP1, SESN3, NUF2, TMTC4, TFPI2, LMNB1, PNP, TMED5, B2M, AMPD3, PLEK, PID1, HMGA1, CPXM2, RGS18, ZWINT, PDE1A, ITIH5, MCTP1, CTSC, ETS2, KNL1, FAR2, RASEF, LPXN, AURKB, SH3RF2, IL32, AIF1, PTGS2, FAT4, NMB, PPBP, MCM5, SERPINE1, MPO, PPIC, PDGFRB, GALNT6, IRAK3, RAB3B, PGAM2, UCP2, MCM10, ARHGAP28, DPT, BEX1, INO80C, ALX1, ATP10A, DMD, GMFG, CD44, LIMCH1, MMP28, PNLIPRP3, NACA, EREG, SYNE1, EHBP1, NUDT13, SNAP25, NCAPH, CCNB1, HNRNPA1, RIPOR3, STEAP2, DUSP5, RBPJ, H2AC6, TGM2, MAP2K6, WWC1, SCN2A, ASPM, LRRN4CL, THEMIS, NCF4, C16orf54, PDE4B, CALCRL, INSIG1, CLC, LRRC37A3, IRF1, PSMB9, CPA3, FRAS1, HNRNPL, MT1G, KIF15, MFAP4, CFB, RAD51, MKI67, SULF2, CEP126, PLPP1, TMEM158, SRPX2, FAM13B, COL6A1, PPP1R13L, CLIP1, MEST, CCNB2, PCDH18, IQGAP2, RNASE2, BDKRB1, HLA-B, FANCI, CHI3L1, BMAL2, RCBTB2, NKG7, HPGDS, TGFBR1, UHRF1, RSPO3, CLCN4, EPSTI1, NPC1, PLCL1, MATN3, PIMREG, PHLDB2, SLC38A1, STARD4, ID3, GGH, RAB39B, CP, BLM, NOG, NAP1L3, PLD1, PTTG1, UNC5B, UBE2D3, SCRG1, TRIB1, TESC, CILP2, OIP5, CDCP1, SHCBP1, RRM2, PLXNA2, DST, OMD, CENPH, ADAMTS9, MT1H, RNASE6, E2F8, ITGA2B, LMO2, PRR11, MS4A6A, COL7A1, KRT16, PDE5A, APOBEC3B, NDC80, HNRNPD, TIMP3, RAD51AP1, TLR2, HJURP, RGS20, LRATD1, TTC14, ST3GAL6, ECM2, SLC43A3, ZC3H12A, FAT2, ACAT2, MARCHF3, IL18R1, FHL1, PLAC8, ABI3BP, CPE, SLC7A11, PIK3AP1, TNRC6C, RCAN2, ADAMTS2, KRTAP1-1, ITGA11, C3, HDC, ICAM1, CSRNP1, PMAIP1, TTK, MMP1, PER1, PPP1R3C, TM4SF1, LAT2, GDAP1, UBE2C, CXCL2, KIF11, LRATD2, TBX3, PCLAF, CCL2, MT1F, LBP, CENPE, POLE2, NUMB, USP32, HBD, SELENOP, MAD2L1, CRISPLD1, MS4A3, DEPTOR, DOCK2, DEPDC1B, S100P, SEPTIN11, PLXDC2, PDPN
Column: pone.0172430.s013.xls-HG_MSC_Single_Basal_vs_MSC_AD_B-Unnamed_1
Caption: from hallmark gene sets, canonical/KEGG pathways and oncogenic signatures are plotted. Please refer to **S4 Table**  Gene Set Enrichment Analysis (GSEA) of MSCs-alone vs. co-cultured MSCs.The table reports Hellmark Genes, Oncogenic-linked Genes, Immune-linked Genes and Pathways enriched after co-culturing. Each category is reported in a different sheet, where the Gene Set Name, the number of Genes in Gene Set (K), the Description, the number of Genes in Overlap (k), the k/K ratio, the p-value and the FDR q-value are listed. The Gene/Gene set overlap Matrix reports also the Entrez Gene ID, the Gene Symbol and the Description fully detailed.(XLS)  Click here for additional data file

Genes (539): KCNK2, POLE2, RCBTB2, CD44, MAD2L1, IL32, CALD1, RAC2, E2F8, MMP3, E2F7, GALNT6, SPAG4, FRAS1, KRT33A, CHI3L2, ETS2, CADM1, LRPAP1, LAPTM5, ANK3, FANCI, ITPRIP, FUS, NMB, DNMT3B, CDKN3, NEK2, SLC7A11, TPX2, AURKB, KIF15, GSPT1, CA12, PIMREG, MMAA, CXCL8, ORC6, DAPK1, NUF2, CFAP96, BHLHE40, ICAM1, GINS1, RAB27B, LMO2, ITGA11, SH3RF2, CFB, CPA3, KRTAP1-3, CDCA8, SLC2A12, UBE2D3, THAP6, MBP, BRIP1, PTTG1, NRROS, AFF3, SAMSN1, ID3, TRIB1, COL21A1, NAP1L3, CENPH, THSD4, PPIC, DLGAP5, TMEM158, LAMA4, PLEK, SYNE1, NUMB, MT1G, RGMB, PDE4B, SGCG, RASEF, SLC39A8, TCF7L2, NKG7, MAFF, DPT, SERPINE1, CLCN4, NDP, CD82, NDC80, KRTAP1-1, ZNF93, HELLS, LRRC37A3, KIF14, CEP126, FAT3, SMOC1, ST3GAL6, PGAM2, SNAP25, IGF1, CCL5, CCNL1, TP63, DUSP5, RNASE6, FGF5, KLF6, SPRY2, CPXM2, CPM, CDK1, ARHGAP31, MT1H, ITGA2B, ARHGAP28, EPG5, KRT16, LRRFIP1, PRC1, DOCK2, PALM, CST7, C6, HMMR, ZC3H12A, PNLIPRP3, PFKFB4, DNER, CDC45, UGCG, LRRN4CL, MS4A3, INSIG1, MELK, MND1, ANGPTL1, MCM10, NACA, MEST, STC1, CSRNP1, TOP2A, ACAT2, MEOX2, NAMPT, TMF1, EPSTI1, CORO1A, NR4A2, TTK, CENPU, UHRF1, LIF, SELENOP, KIF11, PLAC8, CXCL3, SIPA1L2, SMOC2, LSAMP, EMP1, EVI2A, SHISA2, CD24, STEAP1, RAB3B, DST, IFIT1, PIK3AP1, TNFAIP3, COL15A1, FRZB, HES1, LAT2, PMAIP1, CCNB2, CSF2RB, EPB41L3, KRT19, AMPD3, HBB, CPE, PDE1C, ERO1A, ABCA13, SLC2A5, MMP1, GMFG, HMGA1, UFM1, PLXDC2, WWC1, NFE2L3, TBX3, GFPT2, MS4A6A, TXNL1, CXCL6, POU2F2, STMN2, UNC5B, EPHA3, ESM1, CENPW, ADAMTS6, IRAK3, USP32, RHAG, TRIP13, EYA1, HNRNPL, CXCL2, HMGCS1, KNL1, S100P, CP, IL18R1, LIPG, PLD1, PDGFRB, SULF1, RPL22L1, C1QTNF3, MCTP1, RIMS3, LRATD1, GDAP1, H2AC6, ZMYM5, TRIM14, COXFA4L3, RACGAP1, SFRP1, ROR2, PTGER2, ECRG4, IFITM10, TBL1XR1, ECM2, SESN3, DEPTOR, HDC, TTC14, BMAL2, CNTNAP2, AIF1, NTRK2, EIF3B, THBS3, RPS23, CCBE1, ZNF287, PSMB9, TPBG, SPC25, PLXNA2, PTPRC, LCP1, BIRC3, SYBU, CENPF, PADI2, HPGDS, TLR2, PCDH18, ALX1, IL1B, EXOSC6, FZD8, SLC14A1, DNAJC12, CMPK2, RSPO3, SPSB2, KIF2C, RGS2, KRTAP1-5, MT1F, STEAP2, ITM2A, ANLN, CRISPLD1, CELF2, MAP2K6, GINS2, ENO2, NOG, MFAP4, ZFAND6, OSBPL10, ATP10A, RAB39B, GHR, PPP1R3C, PHLDA1, MAMDC2, ALDOC, PLAC9, CRIP1, JMJD1C, TGM2, BDKRB1, HJURP, ZWINT, CLDN11, MFAP5, GGH, MYOZ2, RMI2, SULF2, IQGAP2, IL6, RCAN2, MME, RAD51AP1, FNIP2, SCN2A, TGFBR1, SCRG1, TYMS, ELOVL2, MAP3K8, SAXO6, NT5E, MPPED2, PLCL1, CALCRL, ENC1, TNC, ADAMTS2, B2M, CD48, COL7A1, FAT4, HNRNPD, HAS3, RASD1, PLPP1, SCAF4, NR4A3, NUDT13, CH25H, CCL20, NAV2, AFF2, LRIG1, SEPTIN11, SLC2A3, VEGFA, CD53, MNDA, ITGB3, BEX1, MPO, SLC43A3, IRF1, PF4, FLRT3, ELOVL6, UCP2, PLCB4, TAF9B, DMD, MARCHF3, LIMCH1, FAT2, GIMAP2, CENPN, HACD2, SLC38A5, PLAUR, HNRNPA1, TGIF1, NANOS1, C16orf54, RRM2, KIF4A, CTNNB1, CTSG, BLM, ARF1, ZNF367, ARHGAP15, DPYSL3, PHF19, AK5, DTL, TFPI2, PRR11, ADAM19, PTGS2, FAR2, C3, LRATD2, MKI67, TESC, ARHGDIB, PSAT1, CCNB1, ADAMTS9, SHCBP1, RNASE2, NCAPH, TIMP3, PRELP, DCBLD2, CDCA7, HBD, ITIH5, SRSF3, TK1, OMD, INO80C, IKZF1, KLF9, LPXN, CCNA2, FGF7, CLC, AURKA, BIRC5, CLIP1, MYB, MMP28, MLPH, STARD4, SIGLEC15, NFKBIA, CDC20, HLA-B, SLC38A4, NCAPG, ELN, CTSB, RBPJ, OIP5, PLPP3, CDCP1, MT1E, RRAD, CEP55, EHBP1, TNRC6C, PRSS23, BUB1, MATN3, LBP, SYTL4, BUB1B, TRIM23, SNCA, PER1, MYO10, TM4SF1, WDR86, MT1X, PHLDB2, RAD51, VAMP8, MCM5, CTSC, MT2A, PPBP, PDPN, SCD, THAP2, CILP2, SPOCD1, BTG1, CHI3L1, TMEM119, NPC1, CKS2, BCLAF1, KIF18A, HSD11B1, DNAI3, CENPE, MMP16, THBS1, PDE5A, COL6A1, CD84, SPAG5, TIPARP, KIT, RIPOR3, COL13A1, UBE2C, ASPM, NRIP3, CCL2, PDE1A, FAM13B, SLC38A1, NKAIN2, ABI3BP, ELANE, SRPX2, PNP, NUSAP1, PCLAF, CKAP2L, TMED5, NSFL1C, KRT14, CDCA2, DEPDC1, NCF4, EPHX1, FBLN5, MOXD1, DEPDC1B, IL7R, ATP1B1, PID1, TMTC4, KCNMA1, MCTP2, TTLL5, RGS20, RGS18, GAS7, LMNB1, NQO1, BST2, CMKLR1, EREG, APOBEC3B, PPP1R13L, QSOX1, CDT1, MIDN, THEMIS, TLCD2, TCEA3, PDE4D, FHL1
Column: pone.0172430.s013.xls-Oncopath_MSC_Single_Basal_vs_MS-Unnamed_1

Genes (539): GMFG, NDC80, PRSS23, NFKBIA, IL18R1, TLR2, EXOSC6, SNCA, CDCP1, ABCA13, HNRNPL, FRAS1, IGF1, ARHGAP31, SHCBP1, FAT2, PDE1C, RGS20, TNRC6C, LSAMP, NQO1, GINS1, NAMPT, CMPK2, IRAK3, HJURP, PGAM2, TMTC4, CTSB, SPC25, NKG7, ZNF93, CCL20, RNASE2, CTSG, ZC3H12A, ITGA11, UBE2C, PDE5A, RASD1, COL15A1, SYNE1, ADAMTS2, MARCHF3, CP, AMPD3, CENPH, MAP2K6, NUSAP1, NRROS, PLCL1, CLIP1, HMGCS1, PID1, ZMYM5, ETS2, GFPT2, MMP3, DNAJC12, PLAC9, DNAI3, ESM1, IL6, KRT19, LMO2, PRC1, TGM2, SYTL4, CXCL6, TRIP13, HDC, GDAP1, CALCRL, RAB3B, MELK, HELLS, ELOVL6, KRTAP1-3, CILP2, QSOX1, CD48, RAD51, LRRFIP1, RPL22L1, SNAP25, PSAT1, DPYSL3, ITM2A, ARHGAP15, PMAIP1, TESC, PHLDB2, SCAF4, ATP10A, CCNB1, SMOC1, SCN2A, C7, SELENOP, COL13A1, CEP55, HMGA1, RAC2, CFAP96, CTNNB1, SH3RF2, VEGFA, MKI67, SGCG, SPRY2, PTGS2, DST, EPHX1, KLF6, TYMS, KRT33A, UNC5B, RAD51AP1, TK1, UBE2D3, PTGER2, ECRG4, PIMREG, THBS3, HBD, HNRNPD, CDC45, TRIM14, MCTP1, USP32, ACAT2, LCP1, MBP, NUDT13, C1QTNF3, TTC14, CD82, ICAM1, E2F8, ALX1, TNC, MT1X, CMKLR1, MAMDC2, RIPOR3, TGIF1, BDKRB1, MLPH, KCNMA1, RAB39B, SERPINE1, KNL1, CDK1, EPB41L3, MNDA, POU2F2, KLF9, JMJD1C, TOP2A, PNLIPRP3, CENPU, UHRF1, ATP1B1, ASPM, CKS2, CCNB2, NOG, WWC1, CPE, TRIB1, MCM10, GGH, SMOC2, CELF2, LRATD2, MAP3K8, KIF2C, ITGA2B, BMAL2, SAXO6, MAD2L1, PHLDA1, STMN2, MMP16, APOBEC3B, CENPE, OIP5, HMMR, GSPT1, RMI2, VAMP8, FZD8, RRAD, WDR86, TIMP3, KIF14, CORO1A, MT1F, PPBP, CENPN, CPM, GHR, MPPED2, SULF1, SPOCD1, ST3GAL6, CDCA2, TLCD2, CRISPLD1, GAS7, CENPW, ID3, RIMS3, HES1, CDCA7, KRTAP1-1, COXFA4L3, PRELP, FAM13B, LRATD1, LRPAP1, FLRT3, POLE2, LIMCH1, FNIP2, ADAMTS9, GIMAP2, MOXD1, OSBPL10, DMD, RBPJ, CXCL2, KRT16, TBX3, PIK3AP1, MT1G, HACD2, SHISA2, PNP, MIDN, ELANE, STC1, FAT4, NAV2, SLC38A1, MYOZ2, SULF2, EIF3B, PDGFRB, PDE1A, ZFAND6, PLXDC2, BEX1, NCF4, PTTG1, TMED5, ANLN, TMEM119, HBB, PLD1, IQGAP2, TTLL5, RGMB, COL21A1, RSPO3, ARHGDIB, PDE4B, SAMSN1, TTK, SPAG4, FANCI, MATN3, MMP28, FAT3, RGS2, ROR2, COL6A1, CD53, RRM2, BCLAF1, TPX2, NAP1L3, TMF1, CD44, EPG5, S100P, CXCL3, LRRN4CL, TPBG, HLA-B, NRIP3, PADI2, PALM, SLC7A11, CPA3, ZWINT, PTPRC, CRIP1, HAS3, ELOVL2, PPP1R3C, AIF1, PRR11, NR4A2, CALD1, TCEA3, IL32, H2AC6, SIGLEC15, LRRC37A3, CCL2, SCRG1, C16orf54, CSRNP1, FAR2, TP63, ORC6, CDCA8, LMNB1, MYB, SCD, PF4, TNFAIP3, DEPTOR, TIPARP, NEK2, HNRNPA1, CA12, EVI2A, NT5E, TAF9B, THSD4, STEAP2, TCF7L2, RHAG, GINS2, THBS1, DCBLD2, PLPP1, NCAPG, BLM, CADM1, NCAPH, HPGDS, FHL1, FBLN5, SLC38A4, LPXN, SEPTIN11, TXNL1, MPO, KIF18A, NTRK2, ADAM19, PDE4D, NUF2, OMD, ITIH5, EYA1, CLC, CH25H, MAFF, NUMB, KRTAP1-5, STARD4, PLAUR, DNMT3B, UFM1, IFIT1, MYO10, ZNF367, MCM5, ECM2, RGS18, ITPRIP, DPT, KIF15, EMP1, ARHGAP28, TM4SF1, ANGPTL1, EREG, DTL, SESN3, TGFBR1, SRSF3, PLEK, DLGAP5, MME, BIRC3, SLC38A5, TRIM23, PLXNA2, DEPDC1B, MS4A3, CCL5, NR4A3, SFRP1, SPAG5, SYBU, CPXM2, THEMIS, MMP1, CCNA2, PDPN, DNER, ZNF287, CST7, MND1, KCNK2, NANOS1, CLCN4, KIF4A, SPSB2, SLC39A8, ADAMTS6, DUSP5, IL7R, KIT, MEST, EPSTI1, CTSC, AFF3, PLPP3, MFAP4, MT1E, SLC43A3, ENO2, RACGAP1, IL1B, FGF5, COL7A1, NMB, AURKA, LAMA4, CDT1, ITGB3, KIF11, C3, NFE2L3, LIF, RCBTB2, SRPX2, LBP, ENC1, PPP1R13L, SLC2A5, CEP126, TMEM158, CDC20, MMAA, CKAP2L, THAP6, MCTP2, BST2, FUS, FRZB, CHI3L2, PCDH18, MS4A6A, LAPTM5, NSFL1C, CFB, ARF1, BIRC5, BHLHE40, BRIP1, CSF2RB, IRF1, EPHA3, PSMB9, CD24, IKZF1, TBL1XR1, SLC2A12, ABI3BP, BTG1, SLC14A1, LRIG1, UCP2, CCNL1, CD84, E2F7, BUB1B, RAB27B, AK5, RNASE6, TFPI2, STEAP1, ERO1A, RPS23, AURKB, LAT2, PFKFB4, PHF19, FGF7, CDKN3, PPIC, NKAIN2, PER1, NACA, HSD11B1, BUB1, CNTNAP2, ANK3, CHI3L1, INSIG1, NPC1, KRT14, LIPG, THAP2, CCBE1, ELN, ALDOC, DAPK1, NDP, INO80C, MFAP5, PLCB4, CLDN11, IFITM10, PLAC8, CXCL8, MT2A, SLC2A3, AFF2, CENPF, MEOX2, MT1H, PCLAF, RCAN2, SIPA1L2, DEPDC1, DOCK2, UGCG, GALNT6, EHBP1, B2M, RASEF
Column: pone.0172430.s013.xls-Immune_MSC_Single_Basal_vs_MSC-Unnamed_1

Genes (539): UNC5B, PRSS23, CXCL6, RASEF, SPOCD1, ITGA2B, PNP, SPC25, CADM1, CH25H, AURKB, MIDN, KRTAP1-5, QSOX1, MT1X, VAMP8, RCAN2, CENPF, CLC, ARF1, LPXN, C3, MT1F, SYNE1, ICAM1, KRT19, ARHGDIB, TTC14, ITM2A, SCD, PLD1, PHLDB2, TPX2, SCRG1, AK5, KIF18A, CMPK2, PIMREG, NCAPH, MMP3, CD84, PDE1C, GINS1, PIK3AP1, PLXNA2, IL7R, TMTC4, HAS3, RAD51AP1, HDC, FANCI, ADAM19, MLPH, NR4A2, PCDH18, PDE4D, TNC, BEX1, FAR2, LSAMP, INSIG1, CRIP1, PGAM2, LIPG, PF4, DLGAP5, THBS1, ACAT2, DPYSL3, MYOZ2, TRIP13, ZFAND6, TBL1XR1, GINS2, PSAT1, UFM1, TMF1, MKI67, GGH, CPA3, MAP3K8, CD24, GDAP1, USP32, MELK, NKG7, SLC14A1, MS4A3, OSBPL10, TGM2, DAPK1, MMP1, ETS2, TPBG, SLC38A5, PPIC, RAC2, B2M, ADAMTS9, FRZB, TP63, TIPARP, EHBP1, PRR11, PLPP1, AFF2, SNCA, DST, MCM10, THEMIS, CCL20, BIRC3, TM4SF1, PRC1, CILP2, IL1B, IL6, NDP, AURKA, ZNF93, SRSF3, JMJD1C, PLCB4, APOBEC3B, RRM2, COL7A1, CCL5, ELOVL2, RNASE6, TGIF1, CTNNB1, SPAG4, CFB, ORC6, ITGA11, RGS20, ABI3BP, RACGAP1, PHLDA1, BST2, FRAS1, ENO2, CELF2, MYB, CDKN3, FNIP2, RSPO3, RMI2, PDGFRB, NSFL1C, KRT16, EIF3B, EVI2A, SCAF4, PER1, MPPED2, TRIM14, TRIM23, CA12, NTRK2, AMPD3, SNAP25, KRTAP1-1, THSD4, ABCA13, PPP1R3C, RIPOR3, SIGLEC15, CP, ATP10A, HLA-B, NKAIN2, NPC1, NFE2L3, IQGAP2, KIF4A, HMMR, LRRN4CL, MYO10, DPT, ANK3, POLE2, TAF9B, PALM, KIF11, BRIP1, SMOC2, RRAD, EPHX1, ZWINT, KLF6, CENPW, S100P, ERO1A, CENPU, DMD, EPB41L3, STEAP2, PLAC9, NFKBIA, FGF5, SLC39A8, PDE5A, RAB39B, HBB, MEOX2, SLC7A11, CPE, CPXM2, CCNL1, CORO1A, LIMCH1, MCTP1, HNRNPD, E2F7, TMED5, CDCP1, PLPP3, LMO2, MNDA, CSRNP1, KIF15, CCNB2, FAT3, TTLL5, ITPRIP, RGMB, LAMA4, TXNL1, CPM, ESM1, UGCG, FLRT3, SYBU, TK1, ADAMTS2, SPRY2, ID3, CTSG, MT1G, C1QTNF3, DNMT3B, EPSTI1, CENPN, PDE1A, IRAK3, STC1, DNAJC12, PNLIPRP3, MMP28, H2AC6, CENPE, MATN3, CEP55, ECRG4, NRROS, ALDOC, TFPI2, ST3GAL6, SH3RF2, GALNT6, PTGS2, GAS7, NEK2, CLDN11, DCBLD2, CDCA2, RGS18, STARD4, HACD2, TMEM158, FHL1, CDC45, VEGFA, SAXO6, CXCL8, PTTG1, UBE2D3, MOXD1, RCBTB2, NUSAP1, PLXDC2, HJURP, TYMS, HPGDS, NCAPG, MT1E, CXCL3, HSD11B1, TMEM119, ANLN, PADI2, DOCK2, FAT2, CALD1, KRT33A, SPSB2, HES1, BTG1, C2, SPAG5, FGF7, RHAG, CLCN4, LRPAP1, THBS3, CD82, HMGCS1, NAMPT, CD48, TTK, OMD, CDCA7, ITIH5, MT2A, ELN, CD53, BCLAF1, ECM2, ENC1, KIT, EREG, SGCG, IRF1, NQO1, ASPM, ADAMTS6, RPS23, RNASE2, MMP16, CDK1, TCF7L2, SHCBP1, CKAP2L, COL15A1, SLC38A1, STEAP1, DUSP5, CSF2RB, HELLS, NAV2, NOG, MPO, KRTAP1-3, NAP1L3, PFKFB4, CCBE1, SELENOP, MAP2K6, ITGB3, SLC2A3, SRPX2, LBP, TCEA3, TNFAIP3, TIMP3, RAD51, MBP, COL21A1, DNER, NRIP3, SESN3, TESC, TLR2, MAFF, SULF2, SMOC1, ROR2, MCM5, RAB3B, CNTNAP2, IKZF1, SLC2A12, PCLAF, NMB, CCNA2, RGS2, NUDT13, SAMSN1, TOP2A, BUB1B, THAP2, SCN2A, CTSC, KNL1, LRIG1, IFITM10, CHI3L1, CST7, PSMB9, SFRP1, SULF1, PLAC8, GHR, CFAP96, COL6A1, CHI3L2, FUS, ZMYM5, ZC3H12A, EPG5, DEPTOR, TBX3, OIP5, NANOS1, FZD8, AIF1, ZNF367, BMAL2, CCNB1, RPL22L1, PMAIP1, BIRC5, KCNK2, NUMB, TRIB1, DEPDC1B, NDC80, LRRFIP1, LRATD2, CD44, E2F8, CDC20, UCP2, RBPJ, KIF14, EPHA3, CDCA8, HNRNPL, ARHGAP15, PHF19, AFF3, KIF2C, FBLN5, PLCL1, ATP1B1, MFAP5, THAP6, LRATD1, LRRC37A3, MT1H, KCNMA1, PPP1R13L, GIMAP2, ANGPTL1, LCP1, KLF9, IL32, CDT1, GFPT2, PLEK, WWC1, CTSB, LAPTM5, TLCD2, CENPH, CEP126, CMKLR1, MS4A6A, ELOVL6, GSPT1, BHLHE40, MME, IFIT1, FAM13B, COXFA4L3, SEPTIN11, SLC38A4, ARHGAP28, RAB27B, SHISA2, MARCHF3, UHRF1, RASD1, EYA1, SIPA1L2, HMGA1, SERPINE1, NUF2, KRT14, CALCRL, SLC2A5, PRELP, PDPN, ELANE, MAD2L1, MMAA, LIF, HBD, IGF1, TNRC6C, ARHGAP31, LMNB1, NT5E, MEST, SLC43A3, BUB1, PDE4B, PTGER2, NCF4, ALX1, ZNF287, PPBP, CLIP1, FAT4, BLM, HNRNPA1, PID1, NACA, SYTL4, UBE2C, BDKRB1, PTPRC, DEPDC1, PLAUR, RIMS3, INO80C, TGFBR1, EXOSC6, CKS2, C16orf54, MAMDC2, EMP1, NR4A3, MFAP4, STMN2, IL18R1, POU2F2, DNAI3, CRISPLD1, LAT2, CXCL2, GMFG, DTL, CCL2, WDR86, COL13A1, MCTP2, MND1
Column: pone.0172430.s013.xls-Pathways_MSC_Single_Basal_vs_MS-Unnamed_1

Genes (65): GSTO2, GPR155, G2E3, PTGFRN, BBS12, TLCD4, RAPGEF5, ARL4A, TSPAN18, ZCCHC24, PLXNA1, EPRS1, LAMP2, RAB6B, RILPL1, ZNF462, ID1, ZNF709, ZNF148, JCHAIN, TUBE1, DEPDC1, CR1L, RC3H2, HIVEP3, CAMTA1, KIF18A, ZC3H12C, CLCN3, STAR, WDR89, TPP2, ACVR1, SLC18A2, DGKE, AIM2, ASPM, BMP2K, VASH2, ANKRD50, FUT1, SOS1, ACSBG1, METTL4, PCGF2, AK7, GPATCH2, NEDD4L, ANPEP, CKAP4, ETV5, ENAH, KAZN, ZNRF3, SYCP2L, TMEM108, SLC30A1, TBC1D31, SCML1, PALLD, ARHGEF2, THAP10, CCNA1, SLC16A9, NMU
Column: pone.0172430.s011.xls-HG_HSC_Single_Basal_vs_HSC_AD_S-Unnamed_1
Caption: Total SN+AD. Enriched gene sets from hallmark gene sets are plotted. Please refer to **S2 Table**  Gene Set Enrichment Analysis (GSEA) of CB-alone vs. total SN+AD.The table reports Hellmark Genes, Oncogenic-linked Genes, Immune-linked Genes and Pathways enriched after co-culture. Each category is reported in a different sheet, where the Gene Set Name, the number of Genes in Gene Set (K), the Description, the number of Genes in Overlap (k), the k/K ratio, the p-value and the FDR q-value are listed. The Gene/Gene set overlap Matrix reports also the Entrez Gene ID, the Gene Symbol and the Description fully detailed.(XLS)  Click here for additional data file

Genes (65): LAMP2, SLC30A1, TMEM108, ANPEP, ANKRD50, NEDD4L, ASPM, ENAH, TLCD4, AK7, ARHGEF2, PLXNA1, ZCCHC24, CCNA1, BBS12, GPR155, RAPGEF5, BMP2K, SLC18A2, ID1, SCML1, CR1L, ZNF462, HIVEP3, RC3H2, PCGF2, SOS1, TUBE1, PTGFRN, AIM2, ZNF709, NMU, METTL4, TBC1D31, VASH2, SYCP2L, RAB6B, EPRS1, ZC3H12C, GPATCH2, DEPDC1, TSPAN18, CAMTA1, THAP10, ZNRF3, PALLD, G2E3, ACSBG1, ACVR1, STAR, ZNF148, SLC16A9, KIF18A, WDR89, CLCN3, ETV5, CKAP4, KAZN, TPP2, RILPL1, ARL4A, GSTO2, DGKE, JCHAIN, C6
Column: pone.0172430.s011.xls-Oncogenic_HSC_Single_Basal_vs_H-Unnamed_1

Genes (65): CAMTA1, PTGFRN, BMP2K, ACVR1, ARL4A, CLCN3, VASH2, ZNF148, GPR155, ASPM, DEPDC1, KIF18A, METTL4, G2E3, C7, AIM2, RILPL1, EPRS1, ENAH, LAMP2, ARHGEF2, KAZN, TSPAN18, SLC30A1, SLC16A9, GSTO2, ZNF709, BBS12, DGKE, TMEM108, AK7, TBC1D31, NEDD4L, STAR, TUBE1, ACSBG1, RAPGEF5, ZC3H12C, GPATCH2, ANKRD50, ID1, RC3H2, JCHAIN, THAP10, ZNF462, TLCD4, PLXNA1, ZNRF3, ETV5, CKAP4, PALLD, SOS1, ZCCHC24, ANPEP, SYCP2L, SLC18A2, CCNA1, CR1L, RAB6B, HIVEP3, NMU, TPP2, WDR89, PCGF2, SCML1
Column: pone.0172430.s011.xls-Immune_HSC_Single_Basal_vs_HSC-Unnamed_1

Genes (65): BBS12, DEPDC1, VASH2, ZNF709, ZNF148, JCHAIN, ASPM, TMEM108, CCNA1, ZCCHC24, CLCN3, RC3H2, SOS1, TLCD4, TBC1D31, METTL4, PTGFRN, SYCP2L, DGKE, PCGF2, PALLD, ETV5, CKAP4, SLC16A9, TUBE1, CAMTA1, CR1L, ANKRD50, SLC18A2, GPATCH2, C2, RILPL1, KIF18A, SLC30A1, HIVEP3, NMU, BMP2K, RAB6B, STAR, ACSBG1, ACVR1, THAP10, PLXNA1, RAPGEF5, SCML1, ARHGEF2, AIM2, EPRS1, ANPEP, ARL4A, KAZN, TSPAN18, GSTO2, ZC3H12C, NEDD4L, LAMP2, AK7, GPR155, ID1, WDR89, G2E3, ZNRF3, TPP2, ZNF462, ENAH
Column: pone.0172430.s011.xls-Pathways_GSEA_HSC_Single_Basal-Unnamed_1

Paper: PMC5322933
